Paper: PMC13684862
Gene lists read by software from the paper's tables and supplementary files (Rummagene). Names were converted to human gene symbols, whatever the organism studied; row order is not kept.

Column: v1.xml-Table_1-Molecule_Gene
Genes (10): ACVRL1, FGF10, FLT1, GDF2, HOXA1, NOTCH2, PDGFB, SHH, TEK, WNT5A
